Paper: PMC3874933
Gene lists read by software from the paper's tables and supplementary files (Rummagene). Names were converted to human gene symbols, whatever the organism studied; row order is not kept.

Column: v1.xml-Table_1-Humangene
Genes (25): AFG3L2 ATPAF2 BCS1L COX6B1 FXN GFER MPV17 MT-ATP6 MT-CO1 MT-CO2 MT-CO3 MT-CYB OPA1 POLG SCO1 SCO2 SDHA SDHAF1 SDHAF2 SDHB SDHC SDHD SPG7 SURF1 TIMM8A
